Paper: PMC2761829
Source: Rummagene, which extracts columns of genes from supplementary tables. Genes are given as human symbols even where the study used another organism, and not in the table's order.

Column: v1.xml-Table_3-Downregulated_Genes
Genes (45): ACTL6A ASF1B ATAD2 CCDC14 CCNE2 CDK2 CDKN2A CDT1 CENPK FIGNL1 FOXRED2 HELLS HNRNPK MCM10 MCM2 MCM3 MCM6 MCM7 MELK METTL4 MGA MKI67 NASP NSD2 NUSAP1 PCNA POLE2 RBBP4 RFC4 RPS6KA1 RYK S1PR5 SMC2 SRSF3 STIL STMN1 TBL1XR1 TCF19 TRA2B TXLNA UHRF1 USP1 YIPF1 ZNF367 ZWINT

Column: v1.xml-Table_3-Unnamed_4
Genes (42): ACOX1 APC ARHGEF10 ARMCX1 CAST COQ4 CTNND1 DHRS7 EID1 ESPL1 FBXO3 FEZ2 FMC1 GALNT7 HIPK2 LONP2 MAP3K1 MEIS2 MOAP1 MRPL23 MRPL53 NFU1 NTN4 OSBPL1A OXCT1 PHACTR2 PHYH PIP4P2 RANBP9 RBMS3 RIT1 SH3GLB1 SLC2A10 SLC35F5 SNX9 SVEP1 TSLIG3A TSPAN13 TSPAN3 TSPAN31 UBE2B ZNF419

Column: v1.xml-Table_4-Downregulated_Genes
Genes (40): AMIGO2 CAMK2D CDC42EP4 CEMIP2 CHD1L CNPY2 DGUOK DHRS7 DKK3 FAM13A GOLM2 IRS1 KDELR3 MCM2 MXRA7 MYDGF ODC1 PAM PDGFC PPP4R3B RBMS1 RFC4 RNASEH2C RPS27L RPS6KA1 SEC24D SP100 SRPK2 SSR2 STEAP1 STIL TARS3 TBL2 TLE1 TMEM248 TMEM263 TTYH2 UBR1 UHRF1 WDR43

Column: v1.xml-Table_4-Unnamed_4
Genes (43): ACOX1 APC BCOR C6orf136 CAMSAP1 CAST COQ4 CTNND1 DBI DTX2 E2F2 E2F8 ESPL1 FBXO3 HADH IDH3B IL17RB ISOC1 MACROH2A1 MAP3K1 MLLT6 MRPS22 MRPS27 NDFIP2 OXCT1 PDHA1 PHACTR2 PSMG2 RANBP9 RAP2A RAPGEFL1 RBM8A SH3GLB1 SREK1 STK24 TLR4 TMEM41B TOMM70 TRIM33 UBE2B UQCRC1 USF3 USP4

Column: v1.xml-Table_5-Gene_Symbol
Genes (19): ALG6 API5 CAPRIN1 DDB2 DHRS7 DNAJC11 DZIP3 EID1 FAM13A FEZ2 HMCES MCUR1 QSER1 RPS24 SP1 SS18L1 SSX2IP TSLIG1 WEE1
